Gene lists read by software from the paper's tables and supplementary files (Rummagene). Names were converted to human gene symbols, whatever the organism studied; row order is not kept.

Genes (839): A1CF, ABCA5, ABCC6, ABCF1, ABCF3, ABCG4, ABHD14A-ACY1, ABHD5, ABI2, ACIN1, ACOX1, ACTB, ACY1, ADAMTSL1, ADAR, ADPRHL1, ADRB1, AFAP1, AFMID, AGFG2, AGPS, AHCTF1, AK3, AKAP11, AKAP5, AKNAD1, AKT2, ALKBH5, AMOT, AMT, ANGEL1, ANGPTL3, ANKH, ANP32A, AP1G1, APLN, APLNR, APPL1, AQP2, ARCN1, ARF4, ARID1A, ARID2, ARIH2, ARK2N, ARL5B, ARMC6, ARRB1, ARSK, ASAH1, ASAP1, ASAP3, ASB11, ASB14, ATAD2B, ATG14, ATG16L1, ATMIN, ATP10B, ATP1B2, ATP6AP2, ATP6V0B, ATXN1, ATXN2L, ATXN7L3B, AVPR1A, AWAT1, AXIN2, BACE1, BAIAP2L2, BAK1, BCAP31, BCL2L15, BCL7A, BCL9, BCLAF1, BCORL1, BEST1, BLOC1S6, BLTP3A, BMAL1, BMF, BNIP3L, BRPF3, BRWD3, BSDC1, C18orf54, C19orf12, C1orf198, C2CD5, C5orf15, C5orf22, C5orf24, C5orf63, C6orf120, C6orf141, CA10, CAAP1, CACNA1D, CACNA1E, CACUL1, CADM1, CADM2, CALM1, CALU, CAMK1D, CAMK4, CAPN5, CASKIN2, CASP14, CASQ1, CBX5, CBX6, CBX7, CCDC117, CCDC148, CCDC3, CCDC42, CCDC43, CCL22, CCND1, CD300E, CD300LB, CD79A, CDC25C, CDCA4, CDH22, CDK18, CEBPG, CENPI, CERT1, CETN2, CFAP263, CFAP91, CFL2, CHAF1A, CHD6, CHRDL1, CHRNB2, CHST15, CHUK, CLDN11, CLDN2, CLEC4M, CLEC5A, CLVS1, CMIP, CMTM4, CMTR1, CNBP, CNN2, CNNM1, CNTLN, CNTNAP1, COL1A1, COL4A3, COL8A2, CPEB4, CPM, CPSF7, CREBZF, CRYZ, CSDE1, CSMD2, CSMD3, CSRNP3, CTBS, CTNND1, CTNND2, CTSB, CTSS, CWC15, CX3CR1, CXXC4, CYB5B, CYP19A1, CYP1A2, CYP2B6, DAPP1, DBH, DCP1A, DCUN1D3, DCX, DDR1, DDX17, DENND4B, DERL1, DEXI, DHX35, DIP2C, DIS3, DLGAP3, DLX3, DLX6, DMWD, DNAJB14, DNAJC6, DNMT3B, DOCK3, DR1, DSC3, DUSP8, DVL3, DYRK1A, DYRK2, EAPP, EEPD1, EFHD2, EGR3, EID2, EIF5AL1, ELAVL2, ELK1, ELOVL1, ELOVL2, EMC10, EMILIN3, ENY2, EPB41L1, EPB41L4B, EPHA8, ERBB4, ERN2, ERVFRD-1, ESR1, ESRP2, EXD2, EXOG, FAM117A, FAM222B, FAM227A, FAM50B, FAS, FASTKD2, FBN1, FBXL19, FBXL20, FBXO43, FBXW8, FIBIN, FIMP1, FKBP1A, FLOT2, FLRT1, FMN1, FOXA1, FOXN1, FOXP2, FRS2, FTO, G3BP2, GABRA3, GABRP, GAD2, GAL3ST4, GALNT15, GANAB, GAS7, GATAD2B, GCM1, GCOM1, GDF6, GDI1, GEM, GHRH, GIGYF2, GIMAP1, GJB2, GNAI2, GNG7, GNPDA1, GOLPH3L, GPATCH2L, GPD1L, GRAMD1B, GRID2, GRIK2, GRM3, GSPT1, GYS2, H1-7, HDHD3, HECW2, HEYL, HIRIP3, HMGA1, HMGB3, HMGCS2, HMGXB3, HNRNPAB, HNRNPD, HNRNPK, HOOK3, HOXA3, HOXB4, HOXB5, HOXC8, HS2ST1, HTR1A, HTRA2, HTRA3, HYOU1, IFFO2, IGF1, IGF1R, IGF2BP1, IGF2BP3, IL12RB2, IL13RA1, IL17D, IL18BP, IL25, IMPA2, ING4, INHBC, INIP, INO80D, IP6K3, IQSEC3, IRX5, ISL1, ITGA11, ITPRIP, ITSN1, JAZF1, JPH4, JTB, JUND, KALRN, KATNAL2, KAZN, KCNJ10, KCNK15, KCNV1, KCTD20, KCTD21, KDM2A, KIAA0513, KIAA1549, KIAA2013, KIF5C, KIT, KLF13, KLHL13, KLHL28, KLK10, KMT2A, KPNA4, KPNA6, KRT1, KRT23, KRT85, KRTAP10-7, KSR2, LAPTM4B, LARP4B, LASP1, LCE6A, LCORL, LEFTY2, LETM1, LHX6, LIN28B, LIX1L, LPCAT3, LRCH4, LRRC8E, LTAP1, LYN, LZTS3, M6PR, MAB21L2, MAFG, MAL2, MAMDC2, MAN1A2, MAP1A, MAP3K9, MAPK9, MAPT, MAU2, MBD2, MCC, MCCC2, MDK, MDM4, ME1, MECP2, MEX3A, MFN2, MINK1, MKNK2, MKRN3, MLLT3, MLLT6, MMP19, MOB1A, MPL, MPP7, MPPE1, MPZ, MPZL1, MPZL2, MRC1, MRPS34, MSI2, MSRB3, MTMR4, MTSS2, MUC3A, MXD1, MYCT1, MYEF2, MYH14, NAA11, NAA40, NAALADL2, NALF2, NAPA, NAV2, NBN, NDEL1, NDRG2, NEDD9, NEUROD2, NEUROG1, NF1, NFASC, NFIA, NFIX, NFKB1, NIPAL2, NKAPL, NKD1, NKPD1, NLGN2, NOS1, NOVA2, NR1D1, NRG1, NSD1, NSL1, NT5DC3, NTN5, NUAK1, NUFIP2, NXPH2, NXPH3, ONECUT2, OPA3, OPN1LW, OPN1MW2, ORMDL3, OSBPL3, OTUB2, OTX1, OVOL2, P2RY4, PABPC4, PACS1, PADI1, PAG1, PALM2AKAP2, PAPOLA, PAPPA, PARVA, PAX2, PAX5, PAX6, PAX7, PCDH1, PCDH19, PCDHB13, PCDHGA1, PCDHGA10, PCDHGA11, PCDHGA12, PCDHGA2, PCDHGA3, PCDHGA4, PCDHGA5, PCDHGA6, PCDHGA7, PCDHGA8, PCDHGA9, PCDHGB1, PCDHGB2, PCDHGB3, PCDHGB4, PCDHGB6, PCDHGB7, PCDHGC3, PCDHGC4, PCDHGC5, PCK1, PCM1, PDE1B, PDE4A, PDE4D, PDK2, PDPK1, PEA15, PEX5, PHC2, PHLDA3, PHOX2B, PHYH, PIANP, PIAS3, PIGG, PIK3R3, PINX1, PKM, PKNOX2, PKP2, PLAC8L1, PLAGL2, PLCXD3, PLEKHA8, PLEKHB1, PLEKHG7, PLEKHH1, PLP1, PLXNA1, PLXNA4, PM20D1, PMEL, POLR1D, POLR2M, POP4, POT1, POU3F2, POU4F1, PPM1E, PPP1R12B, PPP1R3C, PPP1R9B, PPP2R1A, PPP2R2C, PPP2R2D, PPP6C, PPT2, PRDM1, PRELP, PRICKLE3, PRKAA1, PRKACA, PRKAG3, PRKCA, PRND, PRPF38B, PRPH2, PRR12, PRR23A, PRRC2C, PSMB8, PTBP3, PTGDR2, PTGFRN, PTPN14, PTPN4, PTPRJ, PTPRS, PURB, PVALB, QKI, QNG1, RAB11FIP4, RAB12, RAB14, RAB15, RAB33B, RAB3A, RAB3B, RAB5B, RAB7A, RABGGTB, RABIF, RAD51D, RAD52, RAG1, RALY, RASA4, RASAL2, RASL11B, RBFOX1, RBFOX2, RBM23, RBM43, RBM8A, RCAN2, REEP1, REG3A, REST, RIF1, RIMKLA, RNF10, RNF212, RNF216, RNF24, RPAIN, RPL34, RPP25, RPP30, RPRD2, RPS6KB1, RPUSD1, RSPO2, RTN4RL1, RUNX1, RUNX3, RWDD2A, S100A7A, S1PR2, SAMD10, SAMD4A, SAMD4B, SCAMP2, SCG3, SCIMP, SCUBE3, SDC3, SDCBP2, SDHAF1, SDK1, SEC24A, SEMA3D, SEMA6A, SENP6, SERPINA1, SERPINE2, SERTAD2, SESN3, SETD1A, SETD5, SF3B3, SFRP1, SFXN3, SGPL1, SH2B1, SHISA3, SHOC2, SIAH1, SIAH2, SIDT1, SIKE1, SIRT2, SKAP2, SLAMF8, SLC10A2, SLC10A7, SLC12A6, SLC12A7, SLC13A5, SLC25A21, SLC25A36, SLC25A42, SLC25A5, SLC2A4RG, SLC30A7, SLC36A1, SLC39A3, SLC66A3, SLC6A17, SLC7A8, SLC8A2, SLC9A1, SLFN11, SMAD4, SMUG1, SNAPC2, SNPH, SNRPA, SNRPB2, SNTB1, SNX17, SNX29, SNX3, SOX6, SOX7, SPAG9, SPARC, SPEN, SPICE1, SPIDR, SPIN1, SPN, SPOCK1, SPOCK2, SPRED3, SPRN, SPRY4, SPSB1, SPTAN1, SRCIN1, SREK1IP1, SRGAP1, SRSF1, SRSF2, SSR1, SSX2IP, ST18, STC1, STIM1, STK38L, STRIP1, STS, STX8, STXBP4, SUMO2, SUMO4, SYNPR, SYVN1, SZT2, TACC1, TAOK1, TBC1D15, TBC1D7, TBCEL, TBX3, TBX6, TCEANC, TCEANC2, TCF7L2, TCP11L1, TEC, TERF2IP, TES, TFAP2B, TFE3, THSD4, THUMPD2, TIAM1, TIGD6, TM9SF2, TMED10, TMEM106A, TMEM120B, TMEM26, TMEM38B, TMEM63B, TMIGD2, TMTC2, TMX2, TNK2, TNPO1, TNRC6B, TOMM34, TP53INP1, TP73, TRAF4, TRAM2, TRANK1, TRIM4, TRIM41, TRIM45, TRIM67, TRNP1, TSC1, TSHZ2, TSPAN11, TSPAN18, TTC14, TTC17, TTC3, TTC7A, TTC9, TTPAL, TTYH3, TUBAL3, TWSG1, TXK, U2SURP, UBALD1, UBAP2L, UBE2D2, UBE2F, UBE2K, UBE2N, UBE2R2, UBE2Z, UBOX5, UBR7, UBTF, UCK2, UCN, UFL1, UNC13A, UPF2, UPK2, URM1, USP40, VAMP1, VAMP2, VDAC2, VPS37D, VWA3B, WASF1, WBP4, WDFY1, WDHD1, WDR26, WIZ, WNT7B, WNT9B, WSCD2, XKR6, XKR8, XPO4, XRN1, ZBTB1, ZBTB18, ZBTB33, ZBTB35, ZBTB7B, ZC3H6, ZDHHC15, ZFP14, ZFP36L1, ZFP36L2, ZFP91, ZMYM2, ZNF213, ZNF250, ZNF275, ZNF32, ZNF34, ZNF385A, ZNF395, ZNF440, ZNF444, ZNF501, ZNF519, ZNF527, ZNF629, ZNRF2, ZNRF3, ZPLD1, ZSWIM4
Column: Table8.xlsx-Sheet1-hsa-miR-625
Caption: Click here for additional data file

Genes (48): ARID1A, C17orf107, CEP170, CLEC1A, CLVS2, COX7C, DCLRE1A, DERL1, EIF5B, FAM110C, FBRSL1, FRG2, FRG2C, FRS2, HMGCLL1, HNRNPD, HOXA3, ISOC1, ITGBL1, JAG1, JPH1, KBTBD3, LIN28A, MACIR, MN1, MPZ, MSRB3, MYH8, NAA50, NTN1, PAX3, PINK1, PPFIBP1, PREX2, QRSL1, RAB31, RAD54L2, RBM33, RGS9BP, SEPHS2, SLC35D3, SNCA, TPST1, TUBB6, ULK2, ZCCHC2, ZNF568, ZNF792
Column: Table8.xlsx-Sheet1-hsa-miR-598
Caption: Click here for additional data file

Genes (182): ACVR1C, ACVR2A, ADNP, AGO4, AIF1L, AKIRIN1, ALX1, ALX4, ARHGAP24, ARMCX1, ASF1A, BAHD1, BCL11B, BCL7A, BEST3, BMP3, BMPR2, BNC2, BTG2, C17orf75, CADM2, CASKIN1, CBX4, CCL1, CCL20, CD69, CDC25A, CHIC1, CNOT6, COL4A1, CPEB3, CREBRF, CSRNP3, DAG1, DCAF7, DUSP8, EHD1, ELF2, EPHA4, FAM13A, FASLG, FBXO11, FBXO28, FGD4, FGF18, FMN1, FRS2, GAB1, GABRB2, GATAD2B, GID4, GLCCI1, GLIS2, GPC4, GTPBP10, HGF, HIPK3, HNRNPK, HNRNPU, IL12A, IL6R, JAG1, JPH1, KBTBD6, KLF12, KLF3, KLF6, KLHL15, KLHL42, KRIT1, LEMD3, LIFR, LRRC57, MAP2K3, MAP3K1, MATN2, MBLAC2, MBNL1, MBNL3, MEF2C, MIA3, MPRIP, MSH2, MSX1, MTMR12, NAA50, NEGR1, NFAT5, NFIA, NFIB, NIPAL1, NTF3, OLR1, OSR1, PAN3, PBRM1, PCBP1, PCBP2, PCSK6, PDCD4, PDZD2, PDZD8, PELI1, PHF14, PIK3R1, PIKFYVE, PITX2, PLAG1, PLEKHA1, PPP1R3A, PPP1R3B, PRKCE, PRP4K, RAB11A, RALGPS2, RASA1, RASA2, RASEF, RASGRP1, RBMS3, RBPJ, RECK, RETSAT, RMND5A, ROBO2, RP2, RSAD2, RTN4, S100A10, SAMD8, SATB1, SCML2, SCRN1, SESN1, SKI, SKP2, SLC16A10, SLC2A4RG, SLC30A10, SMAD7, SMARCD1, SOCS6, SOWAHC, SOX5, SOX7, SPRY1, SPRY2, SRL, ST3GAL6, ST6GAL1, STAG2, STAT3, STK40, SUZ12, TAGAP, TBX2, TESK2, TET1, TGFB2, TGFBI, THRB, TIAM1, TIMP3, TMEM170A, TNPO1, TNRC6B, TRAPPC8, TRMT5, UBE2D3, UBR3, UNC80, VASH2, VCL, WWP1, XKR6, YAP1, YOD1, ZCCHC3, ZFP36L2, ZNF367, ZNF704, ZSWIM6
Column: Table8.xlsx-Sheet1-hsa-miR-590
Caption: Click here for additional data file

Genes (673): AARS1, ABHD14A, ABHD5, ABTB1, ACOT4, ACSL1, ACSS1, ADA, ADAM7, ADAM8, ADCK2, ADCY4, ADGRE3, ADGRG5, AGO4, AKIRIN2, AKR1B1, ALOX5AP, AMD1, ANKS1A, ANPEP, ANXA2R, ANXA3, APAF1, APEX1, APMAP, APOL3, APRT, AQP9, ARG1, ARHGAP9, ARID3A, ARK2C, ARPC5L, ATG16L2, ATIC, ATP1A1, ATP5MC1, ATP5MC2, ATP6V0A1, ATP6V0B, ATP6V0E2, B3GAT1, B4GALT5, BASP1, BCL11B, BCL3, BCL6, BEST1, BIN1, BPI, BRI3, BST1, BTBD10, BUB3, C1RL, C3orf62, C5AR1, C7orf25, CA4, CARD11, CBLB, CBS, CCDC25, CCL5, CCM2, CCND2, CCPG1, CCT2, CD160, CD2, CD244, CD247, CD3E, CD3G, CD40LG, CD52, CD55, CD58, CD6, CD7, CD81, CD93, CD96, CDA, CDK19, CDK4, CDK5R1, CDK5RAP2, CEACAM4, CEBPB, CEBPD, CEP19, CHCHD10, CHIC2, CHST12, CHST13, CHST15, CHSY1, CKAP4, CKLF, CKS1B, CLC, CLDN9, CLDND2, CLEC4D, CLEC4E, CMTM2, CNN2, CNST, COMMD7, COPZ1, COX10, CPD, CREBBP, CRIP1, CRISPLD2, CRK, CSF2RA, CSF3R, CSGALNACT2, CSNK1D, CSTA, CTBS, CTSS, CTSW, CUTA, CXCL16, CXCR2, CXCR3, CYB5B, CYB5R4, CYP4F3, CYRIA, CYRIB, CYSTM1, CYTIP, DAAM2, DAPK2, DCAKD, DCTPP1, DDHD2, DDX24, DENND2D, DENND3, DENND5A, DGAT2, DGCR6L, DHRS3, DHRS7, DHRSX, DNAH5, DNAJC5, DNTTIP1, DUSP1, DUSP5, DYNLL1, DYSF, E2F3, EBNA1BP2, EBP, ECHDC2, ECHDC3, EEF2K, EGLN1, EIF3D, EIF3G, EIF4B, ELL, EMG1, ENO2, ENTPD1, EOMES, EPHA1, EPRS1, ESYT2, ETS2, EVL, EXOC6, EZR, F5, FADD, FAM131A, FAM53C, FARS2, FBL, FBXL13, FBXL5, FBXO31, FCRL3, FCRL6, FGR, FKBP11, FKBP5, FLT3LG, FOS, FPR1, FPR2, FRAT1, FRAT2, FTH1, GAB2, GABARAPL1, GCA, GIMAP5, GIPC1, GK, GLIPR1, GLIPR2, GLO1, GLT1D1, GMPS, GNB2, GNG5, GOT2, GPAT3, GPN1, GPR160, GPR18, GPR27, GRAMD1A, GTPBP6, GZMA, GZMH, GZMK, GZMM, H2AC18, H2AC20, H2AC6, H2BC21, H2BC5, H3C4, H4C8, HAL, HBP1, HDAC4, HECW2, HIGD2A, HIP1, HK3, HMGB2, HMGCR, HSD17B11, HSD17B8, HSDL2, HSP90B1, HSPA8, HYCC2, IARS1, ICAM2, ID3, IDH2, IDH3A, IFNGR2, IFRD1, IGF2R, IKBIP, IL10RB, IL17RA, IL18R1, IL18RAP, IL1R2, IL2RB, IL32, IL6R, ILF2, IMP3, IMP4, IMPDH1, INKA2, INPP5A, IQSEC1, IRAK3, IRF2BPL, IRS2, ITFG2, ITGAM, ITGB7, ITM2A, ITM2B, ITPR3, ITPRIP, JADE2, JPT1, JUNB, KATNIP, KBTBD7, KDM6B, KDSR, KIAA0232, KIAA0319L, KLHL2, KLHL21, KLHL8, KLRB1, KLRG1, KRTAP19-6, KRTCAP2, KYNU, LAG3, LAGE3, LAMP2, LAT, LAT2, LAX1, LBR, LCK, LDHB, LDLRAP1, LFNG, LILRA2, LILRA5, LILRB3, LIME1, LIN7A, LITAF, LMNB1, LPAR2, LPAR5, LPGAT1, LRFN3, LRG1, LRP10, LRP3, LRRK2, LTA, LTB4R, MACROH2A1, MAD1L1, MAEA, MAL, MAN2A2, MAN2B2, MANF, MANSC1, MAP2K4, MAP3K3, MAP3K4, MAP4K1, MAPK3, MBOAT1, MBOAT7, MCEMP1, MCL1, MCM3, MCOLN2, MCTP2, MDC1, MEFV, MEGF9, MFN2, MGST3, MICOS13, MIF, MILR1, MLEC, MME, MMP9, MNDA, MORC2, MRPL14, MRPL24, MRPS24, MRPS9, MSRA, MSRB1, MSRB2, MTARC1, MTHFS, MTX1, MXD1, MYBPH, MYO5A, NACC2, NADK, NAMPT, NAXE, NCALD, NCF1, NCF2, NCF4, NCR3, NDEL1, NDST1, NDUFA13, NDUFA8, NDUFB7, NDUFS3, NECAB2, NFIL3, NKG7, NLRC4, NLRP12, NME3, NMI, NMT2, NOTCH1, NPL, NRBF2, NSFL1C, NT5C2, NTNG2, NUAK2, NUMB, NUP205, NUP43, NUP88, OCIAD2, OGFRL1, OLIG1, OLIG2, OPLAH, OSBPL2, OSBPL5, OSCAR, OSGIN2, OSM, OTX1, PACSIN2, PADI4, PAFAH1B3, PAFAH2, PAK1, PANX2, PAXX, PCED1B, PCNX1, PDLIM7, PDXP, PEA15, PEAK3, PELI1, PELI2, PFKFB2, PFKFB4, PGD, PGLYRP1, PGS1, PHACTR1, PHF21A, PHPT1, PICALM, PIEZO1, PIK3CD, PILRA, PIP4P2, PISD, PLAAT4, PLAUR, PLCG1, PLEKHF1, PLOD1, PLPPR2, PLSCR3, PLXDC2, PLXNC1, PNPLA7, POLD2, POLE3, POLR2J2, POR, PPIAL4A, PPP1R13B, PPP1R15A, PPP1R3B, PPP1R3D, PPP2R2B, PPP3CC, PPP4R1, PRDM8, PREX1, PRF1, PRKCH, PROK2, PSAT1, PSMA5, PSME2, PTAFR, PTEN, PTGS2, PTPN4, PTPRCAP, PWP1, PXN, PYGL, QPCT, RAB24, RAB27A, RAB5IF, RAF1, RALB, RASSF2, RASSF7, RBP7, REPS2, RESF1, RGL4, RGS2, RHOBTB3, RIT1, RNF130, RNF141, RNF144B, RNF149, RNF19B, ROPN1L, RPGRIP1, RPL14, RPL18, RPL24, RPL36, RPL4, RPS13, RPS23, RPS28, RPS4X, RPUSD2, RRAGD, RSPH3, RUBCNL, S100A11, S100A12, S1PR5, SAE1, SAMD3, SAMM50, SAP30, SARM1, SAT1, SBNO2, SCAMP3, SDAD1, SDCBP, SDF2L1, SEC14L1, SEMA4B, SERINC1, SF3A3, SF3B3, SH3BP5L, SH3GLB1, SIGLEC5, SIPA1L2, SIRPA, SIRPB1, SKAP1, SKAP2, SLA, SLAMF1, SLAMF6, SLC11A1, SLC16A3, SLC16A5, SLC19A1, SLC22A15, SLC2A11, SLC2A3, SLC31A2, SLC38A1, SLC49A4, SLC6A6, SLC7A1, SLC9A8, SLCO4C1, SMAD3, SNN, SNRNP40, SNRPA1, SNURF, SNX27, SOD1, SORL1, SPP1, SQOR, SRGN, SRP68, SRPK1, SSR4, ST3GAL4, ST3GAL5, ST3GAL6, ST6GALNAC2, STAT3, STAT4, STEAP4, STK17B, STMN1, STX3, STXBP5, SULF2, SULT1B1, SUPT16H, SUSD6, TBC1D14, TBC1D2, TCN1, TGFA, TGFBR3, TGM3, THEM6, THOC3, TIPE1, TLE4, TLR1, TLR2, TLR4, TLR6, TLR8, TM6SF1, TMCC3, TMED3, TMEM109, TMEM121B, TMEM45B, TMEM71, TMEM88, TMEM91, TMX4, TNFRSF10C, TNFRSF12A, TNFRSF1B, TOMM40, TOMM70, TOPORS, TP53I11, TP53INP1, TPCN2, TPD52L2, TREM1, TRIB1, TRIB2, TRIM44, TRPV2, TSEN34, TSEN54, TSHZ3, TTC19, TTC39C, TTC4, TXN, UBE2B, UBL4A, UBTD1, ULK1, UNC119, USB1, USP10, VAMP8, VASP, VMP1, VNN2, VSIR, WDR54, WDR6, WIPI1, XBP1, XPNPEP1, XPO6, YARS1, YIPF4, ZBTB4, ZDHHC18, ZFP82, ZFP90, ZMYND15, ZNF275, ZNF281, ZNF337, ZNF395, ZNF438, ZNF467, ZNF516, ZNF689
Column: Table4.xlsx-Supplementary_Table_S4_Dysregul-Symbol
Caption: Click here for additional data file

Genes (10): BCL6, CCND2, DUSP1, GAPDH, MAPK3, MCL1, PTEN, PTGS2, RAF1, STAT3
Column: Table1.docx-0-Targets
Caption: Click here for additional data file

Genes (55): ABCA3, ABCC4, ARAP1, ARHGAP10, ARHGDIB, ARHGEF12, AXIN1, BCAP31, BLNK, CARM1, CLMP, CNPY3, CORO1C, DGKD, DNAJA2, DUSP22, EIF4G3, EPHA3, EXT2, GSE1, GSK3B, GTF2I, IP6K2, KIF2A, LRBA, MBOAT2, NIPA1, NRIP1, PANX2, PDXDC1, PICALM, PIGB, RBM23, RBM39, RHOBTB3, RLF, RPL23A, RPL7A, RREB1, RSU1, RUNX1, SKA3, SLC22A23, SLC9D1, SMARCC1, STAM, STAU2, SWT1, TMEM39A, UBAC2, UBXN7, USP39, UXS1, ZCCHC4, ZDHHC4
Column: Table5.xlsx-Supplementary_Table_S5_Annotati-Symbol
Caption: Click here for additional data file

Genes (9): BCL6, CCND2, DUSP1, MAPK3, MCL1, PTEN, PTGS2, RAF1, STAT3
Column: fgene-13-854993.nxml--Unnamed_0
Caption: ceRNA network using dataset GSE61144, and the results were consistent with our comprehensive analysis (**Table 2**)  Difference analysis results of 9 hub genes in dataset GSE61144Gene symblePTENMAPK3STAT3MCL1RAF1PTGS2BCL6CCND2DUSP1

Paper: PMC9002054 (part 2 of 2)
